Gene lists read by software from the paper's tables and supplementary files (Rummagene). Names were converted to human gene symbols, whatever the organism studied; row order is not kept.

Genes (171): ABCA6 ABCC11 ACAP2 ACKR1 ACOX2 AOC3 APOBEC3B ARAP1 ARSF ATG12 BRD4 BTK BTN3A3 BTNL9 C1QC C1orf52 C5AR1 C7 CACNG5 CASP1 CAVIN2 CCL18 CCL8 CD96 CFD CHRNG CIMAP1C CLEC10A CLEC3A CLEC3B COL4A2 COL8A2 CORO2B CPA4 CRX CST5 CST9L CTSS CX3CL1 CYSLTR1 DAND5 DCT DHX58 DMPK DSG1 DTL EDDM3B EIF4E ELANE ELSPBP1 EMP1 FAIM2 FAM107A FBN3 FCER2 FILIP1 FOXH1 FUT3 GABRR1 GBP1 GC GDF5 GIMAP1 GLIPR1 GNPDA1 GP2 GPR183 GTF2H3 GZMA HAS1 HBZ HLA-DPB1 HPS3 HROB HSPBP1 HTR1D HTR2A HTR3E ICAM2 IFI44L IFIT3 IGF1 IL17RC IL22RA1 ISG20 ITGAX ITGBL1 KCNE4 KCTD18 LAIR2 LILRA4 LILRB3 LTBR LYST MARCO MBNL1 MC2R MCEMP1 MCF2L MMD MPO MPPED1 MUC7 MYO16 MYO1F NAT8 NAV3 NCOR2 NDST4 NEUROD6 NRG4 OAS2 OSCAR OSGEP PAPPA2 PAQR4 PCDHB6 PDE7B PGLYRP2 PHKG1 PIGC PITPNM2 PKP4 PLAAT4 POU5F1 PPP1CA PSMA7 PUM3 QTRT1 RDH5 RSAD2 SACK1F SCGB1D2 SCNN1D SDSL SEC14L2 SEMA6B SEMG1 SERPINA10 SIGLEC9 SKIC3 SLA2 SLC17A8 SLC23A1 SLC25A22 SLC39A12 SLC43A3 SLC45A2 SLC6A12 SLCO2B1 SLPI SNX33 SP100 SPTLC3 SSTR5 SULT1C2 SYNC SYNPO TM4SF4 TMPRSS6 TNFRSF14 TNFRSF19 TNFSF12-TNFSF13 TNFSF13B TP53TG3 TSGA13 TTC3 UBD VCAM1 WDR47 ZGPAT
Column: pone.0056095.s002.xls-pca1_PCvsESIPS_AveExpr0_5_txt-Unnamed_3
Caption: , **Table S2**  Biomarkers for SCs and PCs. These biomarkers were selected by score from all filtered array as described in materials and methods.(XLS)  Click here for additional data file

Genes (188): ABCB7 ABCD1 AFF2 APEX2 AR ARAF ARHGEF9 ARMCX2 ARMCX3 ARMCX6 ASB12 ATP6AP1 ATP6AP2 ATP7A ATRX BCAP31 BCORL1 BEX1 BRCC3 BRWD3 C1GALT1C1 CCDC22 CCNQ CDKL5 CENPI CETN2 CHST7 COX7B CSTF2 CXorf38 DACH2 DKC1 DLG3 DNASE1L1 EBP EDA EFNB1 ELF4 ELK1 EMD EOLA1 F8A1 FAM120C FAM156A FAM3A FAM50A FGD1 FLNA FMR1 FOXO4 FTSJ1 FUNDC2 G6PD GABRE GDI1 GK GLA GNL3L GPR173 GPRASP2 GSPT2 HDAC6 HDAC8 HMGB3 HMGN5 HSD17B10 HTATSF1 IDH3G IDS IGBP1 IRAK1 ITM2A JADE3 KIF4A KRABD4 L1CAM LAGE3 LAMP2 LANCL3 LAS1L LONRF3 MAGED2 MAGED4 MAGEE1 MBTPS2 MCTS1 MECP2 MED12 MED14 MOSPD2 MPP1 MSN MTCP1 MTMR1 MTMR8 NAP1L2 NDUFA1 NDUFB11 NKAP NKRF NLGN3 NONO NUS1 OPHN1 OTUD5 PBDC1 PCSK1N PDHA1 PDZD4 PGK1 PGRMC1 PHF8 PHKA1 PHKA2 PIM2 PIN4 PLXNA3 PORCN PQBP1 PRAF2 PRICKLE3 RAB33A RAB39B RBM3 RBMX RBMX2 RIBC1 RLIM RP2 RPL10 RPL36A RPL39 RRAGB RTL8C SCML1 SCML2 SEPTIN6 SH3BGRL SLC10A3 SLC16A2 SLC35A2 SLC6A8 SLC7A3 SLC9A6 SLC9A7 SNX12 SOX3 STARD8 STEEP1 SUV39H1 SYN1 SYP SYTL4 TAF1 TBL1X TFE3 TIMM8A TIMP1 TMEM185A TMEM255A TMEM35A TMLHE TRMT2B TRO TSPYL2 UBE2A UBL4A UBQLN2 UPF3B UPRT USP51 UTP14A UXT VBP1 WDR13 WDR45 WNK3 WWC3 XKRX YIPF6 ZBTB33 ZC4H2 ZDHHC15 ZMYM3 ZNF41 ZNF449 ZNF711 ZNF75D
Column: pone.0056095.s004.xls-Table_S3_chrX_biomarkers_for_ES-Unnamed_3
Caption: Table S3, **S4**  ChrX biomarkers for ESCs and iPSCs. Please refer to Table S2.(XLS)  Click here for additional data file

Genes (77): AIP ANKRD11 ARHGAP23 ARHGAP45 ARHGEF15 ARPC1B ATG16L2 ATOH7 CABCOCO1 CACNA2D1 CAPN1 CCDC57 CDK2AP1 CENPB CHD8 CIT CLDN9 CMYA5 CTTNBP2NL CX3CL1 DENND1C DOCK1 DPF3 DPYSL5 EFEMP2 FBXW4 FZR1 GJD3 GRAMD2A GUCY2D HLA-DPB1 HLA-DRA KCNN4 KCTD12 KLHL33 LDLRAD3 LINGO3 LLGL1 LPIN1 LTBP2 MACROH2A2 MAP7 MICB NAV1 NRN1L P3H4 PHACTR1 PHC1 PIK3CD PLEKHG5 PRSS36 PSTPIP1 PTCRA PTGFRN RARA RASIP1 SBK2 SKI SLC18A2 SLC5A2 SLIT1 SPOCD1 TAL1 TAMALIN TBC1D16 TBKBP1 TFAP2E TSPAN10 TSPAN5 TTBK1 UCN USP46 WDFY4 WNK4 ZBTB12 ZNF343 ZNF544
Column: pone.0056095.s006.xlsx-Table_S6_markers_somatic_fetal-Unnamed_4
Caption: subtypes, iPSCs male and female subtypes and SCs fetal and adult subtypes (Table S5, **S6**)  Biomarkers for fetal and adult somatic cells. Please refer to Table S2.(XLSX)  Click here for additional data file

Genes (164): ACOT2 ACOT4 ACSS1 ACVRL1 ADRA2B AGAP1 AGBL2 ALDH5A1 ALOX12 ALPK3 ARF5 ARHGAP22 ASAP3 ASRGL1 ATP12A B3GALNT1 B3GNT4 BNIP3 BTG3 C3orf62 CACNA2D2 CALHM2 CD248 CDK9 CEP85L CFAP44 CFAP46 CFLAR CGAS CHAD CHDH CMTM2 COX6A2 CPQ CREBBP CSRP1 CST6 CTHRC1 CYP26C1 CYP7B1 DAPK1 DES DOCK2 DPH7 DPM2 DPYS DYRK2 DYRK3 EEF1A2 EHHADH EPAS1 ESPN EVC2 FAM50B FBXO4 FHIT FIBCD1 FN3KRP FXYD7 GALR2 GAPDHS GCC1 GDPD5 GFPT1 GNA14 GNAS GNG12 GPC2 GSTM1 GUCY2D H6PD HBA1 HBA2 HENMT1 HLA-A HPCA HSPA2 HSPB6 IRAK3 KCNA6 KCNQ1 KL LDHC LGTN LHFPL2 LMCD1 LRRC34 LTF LY75 MAP2K3 MATN2 MPI MRTFA MT3 MTNR1B NBL1 NEK6 NEURL1 NGFR NHLRC1 NLRP6 NMB NMI NUDT3 OTOP1 OXCT2 OXT P2RY6 PCDHGB4 PDE4DIP PDLIM1 PDLIM2 PKDREJ PLAAT3 PLEK2 PNMT PON3 POU2F2 PPP1R3B PPP1R3C PPP2R3A PRRG4 RAB11FIP4 RARRES1 RASL10A RASSF1 RASSF5 RCN3 RCSD1 RGS17 RHEB RIPPLY3 S100A6 SECTM1 SEMA7A SFRP4 SKAP1 SLC27A2 SLC2A2 SLC46A2 SLC5A8 SORBS3 SPATA6L SPATS1 SSTR4 ST6GALNAC6 SUMO3 SUPT20H SYNDIG1 SYNJ2 TMEM176B TMEM45B TNFRSF1B TRPC4AP TRPV4 TSPYL5 TSSK3 TTC22 UPB1 USP6NL VAMP5 VSTM4 WNT10B ZPBP
Column: pone.0056095.s003.xls-markers_ESvsIPS_basedonPCA2AveE-Unnamed_3
Caption: , Table S2, **S3**  Biomarkers for ESCs and iPSCs. Please refer to Table S2.(XLS)  Click here for additional data file

Genes (129): ABCB7 APEX2 AR ARAF ARHGAP4 ARHGEF9 ARMCX1 ARMCX3 ARMCX4 ARMCX6 ATP6AP1 ATP7A ATRX BCAP31 BEX1 BRCC3 BRWD3 CCDC22 CCNQ CETN2 CNKSR2 DDX3X DKC1 DNASE1L1 DYNLT3 EBP EDA ELK1 EMD F8A1 FAM120C FAM156A FAM3A FAM50A FLNA FMR1 FOXO4 FTSJ1 FUNDC2 G6PD GABRE GABRQ GDI1 GEMIN8 GK GPR173 GPRASP2 HDAC8 HSD17B10 HTATSF1 IDH3G IGBP1 IRAK1 KIF4A KRABD4 L1CAM LAGE3 LAMP2 LANCL3 LAS1L MAGED2 MAGED4 MAGEE1 MAOA MBTPS2 MECP2 MED12 MOSPD2 MPP1 MSN MTCP1 MTMR1 MTMR8 NDUFA1 NLGN3 OPHN1 OTUD5 PCSK1N PDZD4 PGRMC1 PHF8 PHKA1 PIM2 PLP2 PLXNA3 PORCN PQBP1 PRAF2 PRICKLE3 RAB39B RIBC1 RLIM RPL10 RPL36A RRAGB RTL8C SCML1 SCML2 SLC10A3 SLC16A2 SLC35A2 SLC7A3 SNX12 STARD8 SUV39H1 SYN1 SYP TAF1 TBL1X TFE3 TIMM8A TMEM185A TMLHE TRO TSPYL2 UBL4A UPRT USP51 VBP1 WDR13 WDR45 WNK3 WWC3 ZC4H2 ZDHHC15 ZMYM3 ZNF41 ZNF449 ZNF711
Column: pone.0056095.s005.xlsx-Table_S5_biomarkers_for_female-Unnamed_3
Caption: discriminating two subtypes, iPSCs male and female subtypes and SCs fetal and adult subtypes (**Table S5**)  Biomarkers for female and male iPSCs. Please refer to Table S2.(XLSX)  Click here for additional data file

Paper: PMC3572019
